Paper: PMC6774252
Gene lists read by software from the paper's tables and supplementary files (Rummagene). Names were converted to human gene symbols, whatever the organism studied; row order is not kept.

Column: NIHMS1529141-supplement-2.xlsx-3-Unnamed_4
Caption: we examined coverage and size distribution of cfDNA fragments in healthy and cancer populations (**Supplementary Table 1**)
Genes (33): HNF1A SMAD4 CTNNB1 CDKN2A MYC NRAS CDK6 STK11 IDH1 ATM KIT DNMT3A EGFR FBXW7 APC AKT1 RB1 SMARCB1 BRAF ERBB4 PIK3CA PDGFRA GNAS TP53 GNA11 CDH1 AR JAK2 ALK KDR PTEN FGFR3 KRAS
